Paper: PMC6610970
Source: Rummagene, which extracts columns of genes from supplementary tables. Genes are given as human symbols even where the study used another organism, and not in the table's order.

Column: 12974_2019_1530_MOESM2_ESM.docx-0-Unnamed_0
Caption: MerTK, scavenger receptor-B1 (SRB1), MFG-E8, IL6, and TNF (sequences are provided in Additional file **2**)  Primer sequences used for quantitative RT-PCR. (DOCX 14 kb)
Genes (7): C1QBP, C3, IL6, MFGE8, TNF, USP18, VGF
